Paper: PMC5564588
Source: Rummagene, which extracts columns of genes from supplementary tables. Genes are given as human symbols even where the study used another organism, and not in the table's order.

Column: oncotarget-08-47574-s002.xlsx-Sheet1-Gene_refgene
Caption: While 105 genes with exonic nucleotide variations (frameshift insertions/deletions, missense, and nonsense mutations; **Supplementary Table 1**)
Genes (130): ABCC3 ACOXL ADGRG7 AKAP13 AKAP3 ALDH16A1 ANKLE1 ARHGAP30 ARMCX4 ARVCF ATP8B3 C1GALT1 C7orf57 CACNA1H CCDC142 CD109 CHRNG CLUL1 COL6A6 DCAF13 DDX42 DNAH10 DNAH3 DNAH7 DPEP3 DRC11 DSCAML1 DST DYNC1I1 EFCAB5 EIF5B EPN3 FANCD2 FHAD1 FRG1 GCFC2 GRM6 H4C13 H4C9 HBS1L HSPG2 IGSF10 IQCN ITGB4 KDM5A KIAA0040 KIAA1217 KIFC2 KIR2DL2 KMT2C LRP1B LRRIQ1 MAML3 MID1IP1 MLXIPL MPDZ MUC4 MUC5B MUC6 MX2 NBAS NDUFS7 NFIC NLRP9 NLRX1 NOC3L NUB1 OBSCN OGG1 OR2M3 OR4A16 OR4D1 OR4D5 OTOP3 OXCT2 PCLO PDLIM5 PDZD2 PLCB2 PLEC PLEKHM3 PLPP2 PLXNC1 PML PRH2 PTPDC1 PZP RAD54B RBSN RNF103 RP1 RTN3 SAXO2 SCN10A SCNN1B SEMA6A SETX SH2D3A SI SLC15A5 SLC27A6 SNCAIP SOAT2 SPATA31F1 SPEF2 SPTA1 STARD9 SYNJ2 TAS2R30 TAS2R31 TNS3 TPRG1 TRPM1 TVP23C UBXN11 URB1 UTRN VPS13D WDR36 XIRP2 ZMIZ2 ZNF208 ZNF623 ZNF679 ZNF708 ZNF778 ZNF831 ZNF850 ZNF879 ZNF93
